Paper: PMC3703544
Gene lists read by software from the paper's tables and supplementary files (Rummagene). Names were converted to human gene symbols, whatever the organism studied; row order is not kept.

Column: fphar-04-00079.nxml--Gene; fphar-04-00079.pdf-1-E-Cadherin
Caption: RNA was harvested from Caco-**2**  List of probes used in Custom RT2 Profiler PCR array mRNA expression analyses of intestinal and control markers in intestinal epithelial cellsE-CadherinCDX2KLF5VillinSOX9LGR5ASCL2MUC2Chromogranin ALYZVIMFcRnCXCR4PDX1OCT4TNNT2PAX6TUBB3RPLP0
Genes (15): PDX1 PAX6 KLF5 POU5F1 TUBB3 ASCL2 CXCR4 RPLP0 MUC2 LGR5 VIM CDX2 TNNT2 SOX9 LYZ
